Source: Rummagene, which extracts columns of genes from supplementary tables. Genes are given as human symbols even where the study used another organism, and not in the table's order.

Genes (40): ATP5F1B BAZ1B CBX5 CSF2RB DDX21 DDX39B DEK DHX9 EEF2 ENO1 GAPDH HADHA HMGB2 HP1BP3 MCM2 MCM3 MCM4 MCM5 MCM6 MCM7 MYH9 NOP56 NOP58 NPM1 NUCLEOLIN PARP1 PHIP PKM RPA1 SAMHD1 SMARCA5 SSRP1 SUPT16H TOP1 TOP2A TOP2B TRIM28 XRCC5 XRCC6 YBX1
Column: BLOODA_ADV-2024-015427-mmc1.pdf-1-Protein_Name

Genes (42): APEX1 CBX3 CHD3 CMAS DDX17 DDX5 DHX15 DSG1 DSP ETFA FEN1 FERMT3 FOCAD HADHA HEATR1 HMGA1 HMGN1 IDH2 ILF2 LRPPRC MATR3 MCM3 MECP2 MSH6 MYH9 NAT10 PCBP1 PDCD11 PFN1 PSIP1 PTPN6 RBBP4 RBMX RCC1 SET SFPQ SHMT2 SLC25A5 SMCHD1 VCP YBX1 YWHAZ
Column: BLOODA_ADV-2024-015427-mmc1.pdf-2-FBL

Genes (43): ACLY ALDOA ANP32E ARG1 BRIX1 CMPK1 COPS7B DDX18 DDX3Y DECR1 DNTTIP2 EBNA1BP2 ETFB FTSJ3 GNL3 GSTP1 HRNR KHSRP KIF20B LIG3 LONP1 MDH2 MKI67 MSN MYBBP1A NIPBL NOLC1 NUMA1 PA2G4 PABPC4 PAXX PDS5B PES1 PTBP1 PUM3 RCC2 RNH1 RUVBL1 SRSF1 SRSF3 TBL3 TMPO YWHAG
Column: BLOODA_ADV-2024-015427-mmc1.pdf-3-VCP

Genes (6): AHCTF1 ATAD2 DDB1 ECHS1 PCNA SRRM1
Column: BLOODA_ADV-2024-015427-mmc1.pdf-4-NOLC1

Paper: PMC12719172
